Gene lists read by software from the paper's tables and supplementary files (Rummagene). Names were converted to human gene symbols, whatever the organism studied; row order is not kept.

Genes (36): CYP1A1, COL4A2, FGF6, HSPB1, CARM1, IL6R, PGAM2, MGST1, KIT, MCAM, CD93, COL4A1, LAMA4, EGFR, MYH1, CYP3A4, FCGR1A, CKMT2, APLNR, LAMB1, PFKM, PKM, GOT1, ADH1B, CD38, AR, FBP2, CDH5, GNG11, NRP1, MDH1, GSTM5, VEGFA, KDR, ADH1C, PECAM1
Column: mmr-22-02-0661.nxml--Nodes
Caption: The nodes in the PPI network with a degree of >5 are presented in **Table III**  Nodes in the protein-protein interaction network with degree >5EGFRVEGFAARKITKDRPECAM1PKMCYP3A4MDH1CD38COL4A1CDH5COL4A2LAMB1FBP2CARM1NRP1GOT1ADH1BLAMA4CYP1A1PFKMAPLNRFGF6PGAM2MCAMMGST1GSTM5CKMT2FCGR1AADH1CGNG11IL6RHSPB1MYH1CD93

Genes (1873): MEPCE, NCR3, ZNF281, LRRC4B, FLT1, SUZ12, SEC23B, ATOH8, RHOB, TMEM204, TMEM135, C2orf69, DUSP6, MAP4K3, MAT2A, INTS6, DUSP14, DGKD, HSPA13, GPR146, GNL2, TLCD3A, GPAT3, RAB29, GZMA, ZNF585B, USP31, ASPDH, ZBTB2, LITAF, MYOD1, HOXA6, PABPC1, LCE2D, ZBTB21, ATP13A3, SAXO4, MYLIP, SNAP23, MS4A14, KLHL15, MMP28, FAXDC2, NR1D2, ANKRD17, CXCL2, ESYT2, PER2, SLC26A2, NPHP1, LOC107987020, NIPBL, C8G, NOL6, BOC, PPM1D, ALG13, PDE4D, PNP, RNF38, PSORS1C2, TENT4B, KLHL38, IRAK2, CCNH, ZNF366, MT1M, MAGT1, SESN2, DCX, TIMP3, PDE7A, DDX5, CDKL3, MTUS1, ALG5, CGAS, TSSK4, BACH1, TANC1, THBS1, LIX1L, CASP9, SLC25A37, PTPN1, ETF1, IRS2, GDNF, NETO2, NTF4, HOXB4, GPR4, BHLHE40, IFT43, TLR5, SPINT3, EFCAB11, ZNF740, ASB2, STARD4, IFNK, ZFP36L1, ZNF10, ELL, KMT2E, SERPINB12, INSM1, GYPA, CDCA2, RBBP8, CAMKK1, LURAP1L, DNAJC3, AGTR1, C20orf173, ENC1, TET1, AASS, TCIM, ITCH, PON1, CSRNP1, GMEB1, CTSS, MT1A, ABRA, CCDC107, ARRDC3, DUSP16, ATP2C1, TMEM68, GALNT4, DND1, FBXO33, LRRC10, KIAA1217, STK16, BOLA2-SMG1P6, ANKMY1, TUB, ASAP1, SOX9, ZNF443, IFIT5, ANGPTL5, DNMT3L, RICTOR, POC1B-GALNT4, ATP5MGL, SEMA6B, NAV3, TP53I13, NET1, MT1X, CRY2, HOXA1, FGFR1, HIVEP1, KPNA2, MAGEA11, JAM2, RC3H1, TMEM97, REV1, MLYCD, OLFM2, VPS8, GRM2, GIMAP2, TBCD, MAGI3, DDX21, UPF3A, PPP1R18, MFAP3, SEMA3G, OR4D9, HCRTR1, NAA20, KIR2DL5B, FERMT2, KLF10, DNAJB4, KDM2A, DUSP7, BAHD1, CELF3, BHLHE22, ZNF581, LGALS4, CD300LG, MBTD1, PCP4L1, MPRIP, OR4C46, ARID2, RUNX2, GBGT1, PTGS2, NCAPD3, GAN, SMIM10L2A, UAP1, P2RY8, ZSWIM8, NABP1, CD55, CISH, HSD17B14, CEBPZ, ADNP2, TRIM63, ZBTB48, CX3CR1, FABP12, SMAD7, PLAC8, YWHAZ, RBBP6, S100A8, ATP2B1, NFAT5, FZD5, DNAJA1, SFMBT1, ENO2, YY2, ATP1B3, SIDT2, LRRC52, LAMA4, CRTC3, TRA2B, RGS18, PITPNB, NR4A3, SH3GL1, MECP2, NSUN7, CEP350, SLC25A33, ECEL1, KNL1, PITPNC1, TOX, PCID2, LAT, SUSD6, TTLL4, CDCP2, FURIN, DYRK1A, LBR, TOR1B, AFDN, SNAP25, DISP3, SPSB2, CTR9, DDIT4L, WNT3A, TMEM70, MAB21L3, ZNF304, STX12, SH3RF1, CALHM5, OR5P3, CTCF, PPP2R1B, MN1, GIMAP1, HOPX, TSPYL2, LOC102724428, OR2S2, NRP1, SEMA6D, TMEM140, ETFRF1, TTYH3, GZF1, MTFP1, POLR2A, HPCAL1, TM2D3, FLI1, KIF21A, PTPRK, PEA15, ADNP, NUP153, RARA, ALG2, ICAM1, ZBTB38, SECTM1, IVNS1ABP, PIAS1, FAM43A, OR4C13, BCL6B, CBL, SCYL2, RGPD6, CACNG3, ZNF875, TUBB1, AKAP12, SLC18B1, SLFN11, BAIAP2L2, LIMK2, ACMSD, TENT4A, ARFIP2, FOXO3B, CES2, RNF122, THRAP3, CRABP2, AHCTF1, TBC1D8, PPP2R5B, CDK17, ZCCHC8, DCAF17, ITGB6, PDE4B, GDPGP1, PRKD3, TPCN1, EXOC8, ZNF429, BAZ2A, SEC14L5, CHAC1, NOP2, SAMD7, TRIM31, COL2A1, MYH9, HBB, CEMIP2, NFE2L2, TICAM1, ADM, CSNK1A1, OR2T35, C19orf25, ACAD10, HDGFL3, GK, KIAA0232, SLC22A5, EHMT1, GAS2, MCF2L, IGF1R, ETNPPL, INSIG1, AREG, ZBTB4, GABRE, POGLUT1, KDM5B, SMPDL3A, SERPINB8, THSD1, ABCG1, SLC12A2, PKMYT1, RLIM, DEFA6, NFKBIA, FNDC3B, UQCC4, USPL1, FH, DNAJB1, CCL2, PNMA5, RNF43, IER2, CXCR1, NOCT, NECAP1, XPR1, CCDC89, CADPS, USP54, SLC25A52, PCNX3, TESK2, SPINT1, LMNA, HECTD1, RNFT1, NEURL2, SEZ6, ETS2, SAT1, CCDC197, EEF1D, KCTD20, PUS7, CAD, TRIM46, SMG8, CCN2, RNF152, SPRY1, TPP1, SRSF12, MMRN2, DAAM1, STK10, ZBTB10, LATS2, ABHD4, SLC22A3, AFAP1, CLIP1, MAMDC2, INKA1, PIK3R3, KCNJ16, CRISPLD2, ACTL7B, IGLON5, EXOG, ZC3H7A, LIFR, COX18, SLC17A5, ABCE1, CHD1, MASP2, SNAI1, CFAP161, TEX9, SLC35E4, CNN2, PRR36, BCL3, GNG11, MAPK1IP1L, WNK4, ESR1, RELT, SLC22A24, SHE, ZNF211, PRTG, SPRR2B, KLF2, KLF11, FOXO1, USP2, WFDC2, TP53INP2, NDRG1, NCAPH2, WASF2, NAP1L5, DLL1, MTMR6, EP300, APOLD1, CSRNP2, CDC42EP3, DOK7, TBC1D12, IL4R, CH25H, CCN1, RUSC2, ITGAX, NEIL3, NCR2, WWC3, BIN3, PFN4, HBA2, IFRD1, GRM4, NSMCE3, OR2T33, EIF4A1, KRT7, CLPSL2, TPSD1, MORN1, RBM23, ARHGAP18, SYK, KLHL2, OR2W3, ARFGAP2, CDC20, CUL1, NBPF3, KLF16, CYP4F2, PDE6D, EDC4, VSIG10, BAZ1A, SHISA2, TM4SF18, TGFBR2, G3BP2, GASK1B, DORIP1, MRPL14, ZFP36, CADM2, IL1R1, CDK8, SOX7, NUP155, COX7A2L, CCT2, UGGT2, FAM234B, UBE2C, NSUN4, SOX17, SLC37A1, LAPTM5, DOC2B, ALDH1A3, MYADM, RAB32, CHPT1, ANKRD37, MCRS1, PLEKHF1, NYAP1, KLC3, CPNE2, CA8, PLET1, FTMT, ADH1A, NOP58, PRLR, ROR1, ERICH6B, RNF111, GIT1, ACAP2, TRAF5, MCM3AP, CD1C, CCNE1, LCE1D, SPDYE2, FADS3, SLC31A1, SEPHS2, MSR1, PXK, RELCH, CLEC7A, MCAM, HOOK3, HNRNPAB, ID2, FNIP2, TMTC3, SMAD3, NAMPT, IFNG, SLC9B2, SH3BP4, IRS1, MS4A2, SRSF7, BCORL1, ZNF133, EDNRB, FZD7, VRK3, UPK1A, SULT1A1, RADIL, PXDC1, TSC22D2, WIPF2, CDCA5, LAMC1, FIGNL2, EMP1, NEURL3, EML4, ANGPTL3, IRF2BPL, RNF207, GIMAP6, PCNT, NUFIP2, CALM2, SPTSSA, TPRX1, ELK3, FKBP6, NRK, ATP11B, SPTAN1, GHRH, BCAP29, ST3GAL1, PIK3C2A, ZXDA, HMGB4, MYBL1, NRIP1, DIAPH1, CEP85L, PER1, RNF114, MARCKS, GRK7, TNFRSF10D, ZSCAN1, EYA4, KCND2, PCDHA1, CNTN6, IRF2BP2, SHTN1, R3HCC1L, P4HA2, RHEX, MARK2, NOS3, PLAUR, SYNDIG1L, IGFL1, CHKA, HDAC4, SCRN2, KCNT2, MUC1, MED13, TRA2A, NAB2, HERC2, RAP1B, GOLPH3, CLRN2, ZBTB49, DYNLT4, TMEM175, ATP11C, TBC1D22B, PDXK, CHST3, TMEM63B, ADISSP, NKRF, ZC3HAV1, COQ10B, POU2F2, HIF3A, MYC, ANGPTL2, UBAP2L, LRFN5, ZNF786, INHBB, HILPDA, BHLHA9, PDE10A, DCAF12, PRG2, CRK, FAM8A1, PIK3CB, METTL2B, HSPA1A, VPS50, KLHL21, SLC33A1, ANKRD33B, CD34, ST6GALNAC3, CPT1A, ARID4B, ENPEP, IL7R, GIMAP4, EGLN2, XKR7, VMAC, EHD1, SAAL1, PICALM, PDE1B, FSTL3, DNAJB12, HTRA1, PPP1R13B, ERO1A, TMEM154, P4HA1, SPMIP9, RFC5, ACTG1, SCTR, FAM186A, RIN2, AQP1, POLD3, GABARAPL1, PBX2, LPAR6, TNFRSF4, RBM8A, SPEN, ANKRA2, MYO9B, ZNF497, TMEM184B, ARHGAP27, NR4A1, RIPOR1, CRIP3, TPM4, QKI, CDCA4, RNF39, AP1G1, ZNF28, CIC, DDX10, SERPINA7, SLC25A36, DYRK2, TRAF7, UBR5, NRROS, H3C1, NOVA1, C1orf50, TYSND1, KLRG1, ARHGAP26, UTS2, OGFR, KIAA2012, WBP1L, ADAMTS9, PLEKHG1, TRIM33, AKIRIN1, ERF, CDCP1, C3orf49, ZWINT, KANK1, SMC5, TOB2, YWHAH, CC2D2B, CD24, H2AP, SESTD1, CHADL, GIMAP5, DBP, UGCG, CDC42EP1, PIP5K1C, SAP30, PCNX4, CDC42SE1, ZNF160, ACKR4, ZFP64, BLOC1S1, JMJD6, PHYKPL, PZP, AGBL5, TTC19, TMEM26, FAM13C, POPDC2, PLAGL2, TM6SF1, CTNNA1, TGFBR1, MZT2B, NAP1L4, JDP2, MARVELD1, ADAMTS4, TYW1, CRMP1, AGO2, LIPF, CD244, GADD45A, DNAJB5, NIPA1, PCSK1, ERMP1, ACLY, LUZP1, PHIP, MTHFR, FGR, FRMPD1, RASGEF1B, CXCR4, HOXA5, CAPN7, CFHR1, EDEM1, PSME4, DNAJC12, EZH2, TMEM100, GCNT2, ZDHHC18, WARS1, CD101, IFNA6, MAP3K13, SLC25A25, ACOT12, FAM209A, SHANK3, TNFSF18, REEP3, DDX27, AMPD3, ARFGAP3, DOCK6, GPR45, TAS2R60, SLC3A2, TAS2R40, RBMS2, SIAH2, DACH1, BMP5, PNPLA8, LSS, ZNF79, NXF3, SLC16A6, PRKCQ, INHBE, RAB2B, JMJD1C, MAN1B1, RNMT, UNC119B, SLC16A9, BCL6, IL6R, TLR3, ADD3, ZNF618, DISP1, TRPM7, USP3, SLC25A2, PHF23, B3GALNT1, CDH8, APCDD1L, FCGR2A, TFF2, IGFL2, AXIN2, STX2, PDGFA, ACYP1, RASD1, FOSB, ANKRD11, COX20, ELF1, NGB, IL6, TMED5, BMX, CNOT9, GXYLT1, DMC1, TRIML1, ARL13B, S100A12, DNAI1, TBX3, DMXL1, SUN2, FUT1, GPR34, CHD7, STARD9, GOLGA8O, OR10W1, TMC6, MYL6, F2RL1, MST1R, HAUS4, LIPE, FAM131A, ZNF394, ELMOD1, IDH1, KLF13, CEBPD, CASP3, GIMAP7, KRTAP7-1, ALPL, TMUB1, OR2H2, RUNDC1, HMGCLL1, ANKRD9, EFCAB5, FKBP7, INA, NNMT, GRIN2A, NBEAL1, HNRNPU, ID1, EBF1, HES1, FLVCR1, ETV3, JAG2, TLN1, PRRT2, TSHZ1, EPAS1, HECW2, MBTPS1, FMNL3, ADGRB3, SUMO4, LYN, TUBB6, IDI1, ZDHHC23, SKIL, SCARA5, WEE1, TSPAN14, CLP1, SOCS3, NISCH, LCOR, RASSF2, MAB21L1, KCNJ2, GRIP2, DUX3, CD247, ITSN2, SPTBN5, ADGRG2, ENTPD4, MIER3, TSPOAP1, PPRC1, TIE1, OR14A16, ENG, AQP2, ATXN7L1, JADE2, NFYA, CPEB2, ELFN1, GCNA, DNAJB13, MAP10, IRF2, RLF, GIMAP8, CTH, ACSM2A, RAD54L2, THOP1, CDK2, KCNV2, SPDYE6, PRAMEF20, SERP1, PLEKHA1, HEATR4, EIF4E, ATF6, SIRT6, GTPBP1, CHODL, TNFRSF12A, IMPA1, MMP24, PPP2CA, LIN7C, TOP1, SHPK, ST6GAL1, BCL2L11, OR2L3, C1orf35, PRSS3, MPZL2, SLC5A4, SLC2A14, ANGPTL4, RIPK1, SPINDOC, RARS2, CTTNBP2NL, MIER2, CPNE6, ZNF274, PRRG3, DUSP8, TACC3, SRSF3, SEPHS1, OR51A4, STIL, LIMS4, OSGIN1, VGF, NOTCH1, PTH1R, APPBP2, ITPKB, LHX6, AGO3, SERTAD2, EPHA2, RIC1, SCGN, SNRPE, SH3BGRL3, TNKS2, SH3PXD2B, CHM, ZBTB16, EIF2AK3, RASL11A, GCH1, SLC25A1, MECOM, MLN, CLIC4, ZBED8L, SENP5, RSPH10B2, REL, DNAJB11, SGSM1, ZBTB11, VPS13A, CDC42SE2, SRA1, SMURF2, HAPSTR1, BTAF1, ZBTB8B, ATP6V1A, TLX1, PDIK1L, CDH20, SLC66A2, ESAM, CX3CL1, C1orf198, INO80, VPS28, RNF125, KNOP1, LARP1B, CASP10, UBQLN1, VNN2, LRRC38, SLC22A23, PEDS1-UBE2V1, OSGEP, CBR1, GADD45G, RIPPLY2, LCLAT1, PRMT9, TNFSF10, MSN, ABCA5, KLK2, PHF24, IPMK, LOXL2, TMEM219, ZFP62, LRFN1, SENP1, RNF138, FLCN, TGIF1, SOX18, KLHL24, SFXN5, PYCR1, TOE1, FAM133A, SEMA4C, SNRPA1, TIGAR, MNDA, TMEM40, KIF17, NPR1, NRSN1, SLC2A3, NFKBIZ, WAPL, KLHDC10, KDM3A, TMEM234, TXN, TRIML2, TMEM176B, ABCC5, ZNF462, RBM10, COX7B2, ACTN4, RBM43, SP5, ZNF444, SATL1, LRRTM4, FASN, DUSP5, CLEC16A, CYTH1, ABHD2, TBC1D21, MAS1L, RRN3, PGAP1, DDIT4, RGS2, TNFRSF10B, DUX5, ENTPD2, RAPGEF5, FOXN1, NUP98, HIF1A, USP6NL, SNAI2, IER3, ACP6, ZCCHC2, TMEM8B, ZNF749, SMG1, REM2, MAP3K2, CCNT1, GABPA, BARHL2, ZXDC, AMMECR1L, CEP95, SDC4, LMTK1, PLEKHM1, KLHL18, OR8S1, MXD1, SLC7A6OS, BCAR1, KCNA2, CD58, GPR183, REDIC1, HDAC9, PXN, COL8A2, LYZ, CBFA2T2, STK17A, SYT15, LRRC8A, UCN3, STK38, SLC20A1, RHEB, PHF2, MUC12, MATN2, WDR44, CYBB, PDPK1, ALPI, NR6A1, MTCH1, NCAPH, C9orf153, MAP3K8, LRRC41, SNCA, DENND4A, CEBPB, KANSL1L, SEC24A, HMCN1, OTULIN, STOM, RPS6KA5, SETD2, FBXO7, DRC11, HAS2, OXTR, KRTAP1-1, KLHL31, CORO1C, ALPK3, TSPYL4, ZYX, NDC80, FGF6, MOB3A, HSFX1, AGAP5, CASKIN2, KRTAP19-5, LRRC8C, C8orf74, SPNS2, LPL, HSD3B1, PSMG3, UCN2, TMCC1, MGA, PPARGC1A, NT5E, ZNF691, POR, LHCGR, PFDN5, STX1B, TNFRSF1B, TBX5, PRDM16, ESRP2, MYO15B, GAREM1, AAK1, FCGR3B, PRUNE2, ZNF141, KLF4, APOC4, IL17A, CA1, CPEB4, SHROOM4, DKK1, YOD1, TASP1, KLC1, VSTM2B, GGACT, BORCS6, PLPP3, NECTIN2, NRARP, USP12, ICAM2, PTGER4, HERPUD2, ADGRG1, LRATD2, PPP4R1, FKBP1A, PRMT2, KALRN, NKG7, GABRA6, P2RY2, MUC5B, PDK4, KDM6B, RASSF9, ZFHX3, SMAGP, SEMA3F, SWI5, BTC, RAD52, MGAT4A, OSMR, HSPA1B, PDE2A, ARHGEF38, BTG3, OR5AC2, ZNF548, TAF5L, GARRE1, NFIL3, DUSP1, PYGL, PIP4K2A, SLC19A2, UNKL, PPP1R3B, TNFAIP6, PTGDR, NEK5, CCDC71, ABL1, SDCBP, TOPAZ1, PNLIPRP3, KATNA1, AZIN1, EGR2, ABCA9, FOSL2, ENPP6, ARHGEF2, SGK1, SERPINB9, TGIF2LY, LYSMD1, HBZ, ZC3H12A, HYDIN, CHSY1, LANCL2, SYAP1, RSPH3, PECAM1, ITGA5, LCORL, HSPH1, TYW2, KIF13B, ATP13A1, IFNAR1, SPDYA, TRIM26, HBD, C11orf96, CMC1, CSNK1D, MRTFB, TGFB3, GEM, GPR75-ASB3, KRT4, CDKN1A, DCBLD1, CEP85, SLC39A2, TWF1, RIMKLB, BMPR2, FPR3, GNL1, ZNF654, TMEM131L, DNAAF3, RUNX1, C17orf78, GADD45B, MRAS, OR1N2, KLF9, ELL2, MYO9A, ENTPD7, TRAM2, CCDC70, HDAC10, GJA4, B3GNT5, TLE3, TIPARP, RHBDF1, BFSP1, MKLN1, STX5, ID3, DDX3Y, SIPA1L3, ALAS2, JOSD1, PLAC1, GLOD4, LRCH3, SH2B3, CD276, FAM180B, ATP1A1, PHF12, FLNB, YES1, FAM181A, SLC28A2, HLA-DOA, SLX9, CCDC68, BHLHE23, ZNF484, ANGPTL6, SLF2, VCPIP1, DMRT1, GK3, TMEM39A, GTF2IRD1, LY6G5C, GALNT15, KCNMB3, CDX2, SLC10A5, EID3, AFF4, ULK4, IFFO2, CDK6, SEPSECS, CBFB, LIMD2, EXO5, DNAJB6, POLR3GL, ARID5A, AVPI1, KCTD15, SLC25A18, AMPD1, GCNT4, MAGEB6, POLE2, TXNDC11, TMEM170A, SCN9A, MAPK8, MAPK7, LRRIQ1, TRIB1, KCNJ15, DAG1, ATF3, CLEC3B, SMURF1, ZNF793, EVI5, PIM1, TFEB, NR1I2, AOAH, AQP9, TECPR2, ZBTB35, SDC3, FN3K, MACF1, FIBCD1, STX11, MAP2K4, KIAA0753, JUND, NMUR1, ZNF385C, PCGF2, PIK3C2B, HOXD4, CHORDC1, TMEM182, CALY, PREX1, OSBPL6, SYNCRIP, VEGFA, WWC2, TTC12, TRAPPC10, NAA15, RYBP, JUNB, CHD1L, PADI3, CPPED1, NEUROG2, ST8SIA4, MNT, MED17, TOB1, SPINK4, GPX7, FHL2, ACKR3, DIP2A, SOX12, DNAI4, GPCPD1, PVR, SIX1, VN1R3, IQSEC2, NR1D1, DKKL1, WNT9A, CACFD1, ARF4, MSTN, SNRK, PPP1R27, ARL5B, BDNF, IQGAP1, FAM124A, SPSB1, SNTG1, TLR7, TP53BP2, HEY1, ACER3, EDDM3B, PRKG2, COX14, CKS2, CRY1, SIK2, BRAF, TXLNG, NFKB1, MEF2D, SGCZ, JMY, ACSL3, GNG2, REEP2, TMC1, GLIS3, TCF25, ACTB, CEP135, RGPD2, CLEC3A, TAFA3, CARD16, TUBA1C, MPHOSPH8, EGR3, TMEM184A, CEP89, RCAN2, MAPRE1, HSPB8, CCNL1, PLXNA2, ZBTB46, TRAP1, MAGEF1, NPIPB9, ZNF189, GTF3C1, NDEL1, SLC15A4, BTG2, ACOX3, MAP2K3, SLC9A1, RRAGC, DDX18, ZNF791, YTHDF2, THBD, TULP3, ZFAND5, G6PC2, ZNF331, MIDN, CD9, CBLB, GJC1, MTA2, NDUFAF2, TXNIP, EOGT, RLN1, HDDC3, CREM, ERRFI1, HEYL, MAP3K9, USP36, PPP1R15B, MICALL1, GAREM2, NINL, SLC39A14, C5AR1, PPP1R3C, DNAJB9, PDP1, WNK1, KRTAP5-2, SPDYE8, GRIK4, HYAL2, YPEL2, RASSF5, EPHB4, RUNX1T1, SNX25, TRPC6, HIRA, BAG5, PRMT2IP, ZSCAN2, AKAP19, RASA2, RAB3IP, PTCHD4, BRD2, FA2H, KLHL40, CSF3R, GATAD2A, PPP2R2D, B4GALT1, RIT1, ARHGAP25, RANBP2, MAFG, GPATCH11, LIPH, SHISA6, PLIN4, PNO1, PPBP, PKIG, CMTM2, GUCA2B, LRRC32, STXBP1, AFM, RRP8, C9orf43, XBP1, ATP6V1D, ODC1, SERPINA9, PROX1, KLHL30, PFKP, SNX16, CHST15, MBLAC1, ELOVL5, PACSIN2, JAZF1, FBXL8, RNF19A, ADAM15, CDC37L1, TINAGL1, SLC7A5, TBC1D9, CFAP157, PERM1, HSPA5, PMP22, E2F8, ENTREP1, HAP1, ZNF750, PFKFB3, FRS3, OR10A4, HEY2, IRF1, EPHA4, TXNL4B, MAFF, TXK, MTSS2, SLBP, TACC1, CHMP1B, OGDHL, DRC2, ZNF292, NOL4L, DENND2D, HIVEP3, THEMIS2, ADH1C, SLC9A9, WDR1, PSEN1, LMBR1, ELF4, LRIF1, BCOR, DEDD2, PORCN, SLC22A4, CALCRL, MEDAG, PTPN12, ARRDC4, SLCO2A1, CDRT15, PIP4P1, CSRP1, MYCT1, C10orf90, DENND3, USP37, EVA1C, NUAK2, MAP3K6, ULK1, C1orf162, CLDN5, AMD1, ANKRD29, NR2F2, SLFN14, RTP4, NFKBID, PLAU, NOS2, C4orf33, TOGARAM2, SLC45A3, ZNF860, CTSW, ADAM17, RPA4, MRGPRX2, SMAD1, PRICKLE1, PPP2R2C, GLUL, ING1, GRHL1, TSTD2, PPP2R5A, NR4A2, PTPN14, GPR15, CHTOP, LGR6, THBS2, DOCK5, SBSN, PIAS3, FAM107A, PPME1, PRAG1, ASB14, LGR5, IP6K3, MARVELD3, LDLR, TRAPPC13, PRB3, STING1, CAMSAP2, RPS6KA1, CERK, NCF2, TLL2, IRAK3, HDAC1, GLA, SLCO4A1, CAPNS2, RPRM, SLC38A3, PLEKHB2, ZNF608, C1RL, SLC16A11, CES3, STRN4, WT1, SCAF4, IFI30, GATA2, ASPRV1, RASIP1, ELAC1, HORMAD2, ADAMTS1, PLEKHO2, PITPNA, STUM, RPL41, NCOA3, EGFLAM, MEOX2, TNFAIP1, LYG1, MEX3C, SLC71A1, ITPRIP, ZSWIM6, ARX, FAM222B, POTEF, S1PR1, ANKRD36, FHIP2B, TAMALIN, CLDN12, SRGN, ESYT3, ILK, TSPAN11, ACSBG1, PTPRCAP, EGR1, AP3M1, SERPINH1, GALP, TTC38, RUSC1, BHLHE41, UBE2W, AMIGO2, F2RL3, ZNF592, RERGL, CRYBB1, FOS, MORF4L2, FAM177A1, PRKD2, DPPA4, NLK, IL2RB, TSPEAR, HHIPL2, CHST10, SYT10, PMAIP1, ATAD2B, RHOC, SAP130, SERTAD1, LRCH1, ZNF784, SAV1
Column: Supplementary_Data1.xlsx-DEGs_in_GSE41769-Unnamed_6
Caption: 53 overlapping DEGs in the two datasets, such as VEGFA and FGF6 (Fig. 7; **Table SI**)  Supporting Data

Genes (376): BMPR1B, SF3A3, DERL1, FAM227B, TOP2A, H2AC20, MXD3, OR5B3, EMD, ST6GALNAC2, OR52K2, CIRSR, NID2, SLC35F2, PDSS2, MCM8, ANXA9, SLC16A3, FLRT3, BCL6, FGF6, CYP1A1, RHOBTB1, KRT71, B3GALT1, GPATCH8, SVIP, COL4A2, DCAF17, TGFBR3, C8orf88, KCNN3, MBNL3, SLC25A33, PFKM, CYP4F3, SLC32A1, HBA1, PPIL6, TPM4, INSL4, STK33, GPT2, SAGE1, SLC1A3, SFR1, ART3, TMEM47, MCAM, NFIC, NT5C1A, CADM2, YIPF7, GALNT2, MYL3, ANOS1, B3GALT9, SNTB1, BCKDHB, HYCC1, SF3A1, BBS4, SELENBP1, ANKRD37, MYL6B, CCP110, PCDHB4, CST4, USP54, FCGR1A, GADL1, LTB4R, MKNK2, UBAP2, BEND6, CEP85L, APLNR, PYGO1, MAPK1IP1L, KBTBD7, FABP9, IFT81, CNGA2, SLC25A5, PIAS1, MAPDA, GALNT1, NRP1, DENND2A, ALDH2, FOXP2, PKM, ZNF614, CTH, KIF1B, ATP5MC3, ZFP36, UNC13C, AOX1, NEUROD1, DHCR24, NPFF, MAP3K2, NUB1, NETO2, WDR5B, SIPA1L2, TP63, PDLIM3, VN1R1, SLC25A30, G0S2, KIAA1217, BTG2, VCX2, SMTNL1, FTHL17, ATF7IP, NEK10, SLC9C1, BTNL3, PXDN, CPT2, TIPE3, EYA1, NUDT12, ALDH6A1, MZT2B, ARID4A, CARNS1, KAT2B, CCDC141, CNOT4, GNG11, SMCO1, MYOM3, POGZ, ASB4, HSPB1, CDK15, FBP2, MYLK4, MT1X, ZNF611, PGAM2, NRAP, CD38, CCL4L1, JPT1, ZNF385B, SMOC2, RAP2A, NCOA3, TSPAN31, ADH1C, ZNF615, ZNF300, ATP6V1C2, PRKAR2B, NPR3, MIS12, BCOR, SAA1, PRKN, EGFR, ASB11, BHLHA15, IRX3, ANKRD2, PNPO, FRA10AC1, LYSMD2, OR4A15, GOT1, LOC107984678, CTNNA3, TSPAN8, IL32, UNC13B, CLCN4, OR9Q2, H6PD, KRTAP10-4, LRIF1, IL6R, ZNF844, OR5D13, MSTN, SCN4B, MYOZ2, SYT11, GGT7, H1-2, FSCN1, MYLK2, ADH1B, AASS, LINGO4, CHMP1B, MGST1, TEX44, TSC22D1, PAIP2B, SNRNP48, LXN, VEGFA, GLYATL2, LCE2D, ZNF225, HMGN2, FARP1, POLR2J, ARRDC2, CASTOR2, ASCC1, CSH1, TENT5C, LGR5, LAMB1, CIP2A, PRG4, CHTF18, CCL13, PDE11A, GPR45, H3-3B, EPHX2, GJB1, ZSWIM1, TMEM163, DRC12, CD109, CDC23, RMND5A, SH3RF2, TTF1, OXCT1, CYP3A4, CLDN1, NMRK2, ASB15, SPACA5, MYH1, ZNF420, OSBPL7, FBXO48, PECAM1, AR, TMEM70, C9orf72, MXRA5, C1QTNF9, CFAP107, SLPI, PPP1R2B, TTC39B, PPM1K, SREBF1, IMPA2, DAAM2, DNAH3, ZNF107, KIAA1143, LGI1, LAMA4, PHEX, TMEM174, AATF, EZH1, EPB41, IFIT1, FAHD2A, BTBD8, ALPK3, TUBB1, BCAS2, COL4A1, NEK7, ZNF567, FRK, CARM1, DMGDH, IMPDH2, MUC7, SYNPO2L, STK17A, USP6, HJV, TMIE, UCP3, NUP160, CIAO2A, ZXDA, ZCCHC9, H2BC26, PRKAG3, SPARC, HSF2, CFAP70, CD93, FHL2, KLF9, PYDC2, ADAMTS7, PRND, EFR3A, MFAP4, AMFR, AMOT, CYP3A43, RUNX3, COL6A3, PDE4C, SGK1, OR2A2, ICE2, IQCF5, ERRFI1, KIT, KDR, GTSE1, IL18, PLAAT3, ADHFE1, IL17D, KRT35, KCNMA1, WBP11, NEK4, IQGAP3, OR2V1, COL1A1, LMAN2L, FXR2, MDH1, WEE1, PFN2, WBP1L, ACSL1, CHIT1, PROC, POLR2C, PPDPFL, PPP3CC, TSTD3P, CKMT2, PPP1R3C, RAX, FYB2, FOXN2, DENND2C, EGF, ADAMTS15, OR8I2, CHRAC1, HAS2, CEP20, CDH5, GSTM5, CA14, THAP9, HSPB3, NT5C2, ZNF502, CEACAM18, CD79A, SLC18B1, PLS3, CSRP2, CCL18, PGPEP1L, FAM133B, ZNF658, CPM, SLC38A1, KLHL27
Column: Supplementary_Data1.xlsx-DEGs_in_GSE109657-Symbol
Caption: 53 overlapping DEGs in the two datasets, such as VEGFA and FGF6 (Fig. 7; **Table SI**)  Supporting Data

Genes (50): CEP85L, MAP3K2, ZFP36, VEGFA, LAMA4, STK17A, DCAF17, IL6R, TUBB1, ZXDA, AASS, BTG2, NCOA3, ADH1C, PECAM1, LCE2D, SLC18B1, NRP1, USP54, MAPK1IP1L, FHL2, SGK1, CHMP1B, FGF6, LGR5, TMEM70, SLC25A33, WEE1, NETO2, MZT2B, CTH, TPM4, LRIF1, ANKRD37, HAS2, MSTN, MCAM, ERRFI1, ALPK3, MT1X, PPP1R3C, KIAA1217, WBP1L, PIAS1, BCL6, GNG11, KLF9, BCOR, CADM2, GPR45
Column: Supplementary_Data1.xlsx-overlapped_DEGs-53_common_elements_in_GSE41769_and_GSE109657
Caption: 53 overlapping DEGs in the two datasets, such as VEGFA and FGF6 (Fig. 7; **Table SI**)  Supporting Data

Paper: PMC7339600
